Gene lists read by software from the paper's tables and supplementary files (Rummagene). Names were converted to human gene symbols, whatever the organism studied; row order is not kept.

Genes (19): ICAM1, SELE, CD44, ICAM3, SDC1, BSG, F11R, SLAMF1, SELL, CDH5, NRP1, ICAM2, SELP, VCAM1, PECAM1, CD34, CDH2, THBD, MCAM
Column: 12974_2015_Article_346.nxml--Stain; 12974_2015_Article_346.nxml--Molecules
Caption: As shown in Figs. 4 and 5 and Additional file **3**  Expression of cell-surface adhesion molecules by brain endothelial cellsICAM2EndoglinVCAM1Syndecan 1ThrombomodulinVE-cadherinMCAM; S-endo-1; MUC-18BSGSLAMF1Neuropilin-1PECAM1JAM1Neural cadherin (NCAD)HPCA-1H-CAM, Pgp-1Alpha 4 integrinICAM3ICAM1E-selectinL-selectinP-selectin

Genes (12): F11R, ICAM3, CDH5, VCAM1, PECAM1, SLAMF1, SELE, BSG, ICAM2, SELL, ICAM1, SELP
Column: 12974_2015_Article_346.nxml--Other_names

Paper: PMC4506411
